Source: Rummagene, which extracts columns of genes from supplementary tables. Genes are given as human symbols even where the study used another organism, and not in the table's order.

Genes (6): CXCL10 IL10 IL2 IL4 IL6 TNF
Column: ijms-24-03326.nxml--Unnamed_0
Caption: (OR) and the confidence intervals calculated in the multivariate regression analyses are shown in **Table 2**  Multivariate logistic regression for inflammatory mediatorsInflammatory Mediators (pg/mL)IL-2IL-4IL-6IL-10TNFIFN-γIP-10

Paper: PMC9964249
